Paper: PMC3507169
Source: Rummagene, which extracts columns of genes from supplementary tables. Genes are given as human symbols even where the study used another organism, and not in the table's order.

Column: supp_bio.20121594_bio.20121594-tableS1.pdf-0-A2M
Caption: Supplementary Material
Genes (98): GOLM2 ABCC10 MYLK CASP7 CHST14 LPAR1 CDKN2C ZNF418 PCMTD1 PEX11G CES1 PWWP2B FAM3B ACY3 WRNIP1 CD74 CPNE4 MYO18A RRM2 SPTSSA CRYBA2 BORCS5 SP140L PPARG TM2D2 OSBPL1A CGAS COL6A3 SMTN HINT3 FBXL5 RGS8 TAF8 WDR4 CCDC167 BCL2L1 PI4KA CD109 CCND1 PTPRN2 ATP6V1G3 GINM1 ABHD17B VPS26B ZNF653 PTPN2 PSAT1 RAD17 SAAL1 RAD50 RBP7 DTX3L DYNLL2 COLEC12 MYL1 RHPN1 HPRT1 ZNF830 ADAR UBE2F HK1 MCU SC5D ZMYND19 ZNF483 TSPAN18 SPSB4 CBLN4 HOGA1 IFITM5 TIMM29 VPS13A COL4A6 PPP4R4 TTN SAT2 URI1 DAB2IP YTHDC1 TEKT1 DPP3 ARL11 CCNE2 METTL18 PTP4A2 OPA1 BCL2L14 MAL2 CNOT12 ZNF300 KCNG3 A2M WFDC3 ARHGAP18 GBP4 CIPC KIF23 ENO3

Column: supp_bio.20121594_bio.20121594-tableS1.pdf-1-TMEM45B
Caption: Supplementary Material
Genes (116): CCDC138 GLMP NOPCHAP1 GPRC6A SLC2A12 ALKBH3 EHD4 SYNE3 SNX5 DNAJB14 TRUB1 ELAPOR2 ZFAND2B UBALD1 HIBADH ATP6V0E2 SFT2D1 DCP2 CYB5A ZBTB49 LYSMD4 CD300LF VSTM4 CMBL LYPLAL1 CSNK1D ERGIC1 PDCD4 TRMT44 UBTD2 ZNF25 CCDC127 TPM3 CCNQ TADA2B KLHDC7A RMDN2 SHLD1 KBTBD3 BIN1 HIGD2A CTSL SPATA2L EVC2 CWF19L2 ZDHHC15 PPTC7 SLC43A2 ZBED8L TMEM42 SGMS1 CCDC148 ATP6V1C2 RPUSD2 PSMB8 TMEM266 ZNF613 FSAF1 KICS2 ZNF572 SLC36A4 B3GNT7 NXPE3 SLFN13 A2ML1 PPM1K DIPK1B NEXN B3GALNT2 ACOT11 ALG14 FAM241A MGST1 PSMB9 SLC15A4 RMI2 LSM14B IMMP1L IDS AP1B1 CAPN13 METTL6 MITD1 NIPA1 TP53BP2 TCEANC PAM BMAL1 DCP1B DEPDC7 RASEF TAGAP OSR1 RALGPS2 ELP6 NSMCE1 FBXL14 FREM1 IL20RB ZNRF2 RGS3 CTNS PEBP4 TARS1 SCMH1 SLC66A3 UPRT ADAMTS13 ASB3 OTOA BTBD9 LRRC28 CANT1 MFSD6L TTC39B SDR42E1

Column: supp_bio.20121594_bio.20121594-tableS1.pdf-2-D2HGDH
Caption: Supplementary Material
Genes (100): RNF19B SIAE SULT6B1 FAAH2 PSTK ERI1 NTAN1 LPCAT4 NMRK2 HYAL1 SESTD1 NR2C2AP IDH3G CCDC125 TRIM59 ZNF792 EXOC8 TRIM35 FADS6 TCAIM CYP20A1 MAMDC2 FYN GIMAP7 EYA2 SLC35B2 HARBI1 PANK2 LMNA PCSK9 CYP4F22 MCOLN2 RAB3IP PPA2 RIMOC1 OTOP2 C22orf39 ALDH5A1 TJP1 CYP4X1 DTX3 DCX SMIM14 ADCK5 ZNF548 YIPF6 SPINT1 NUDT14 TAFA2 PGM2L1 SEPSECS N4BP1 CBX7 MEIS2 USP2 ANKRD29 ZPLD1 GTF2IRD2 PDZD8 KANK1 TRIM39 RIOX2 UHRF2 MTDH CHSY3 LDLRAD3 GABRG1 SULT1A1 DCBLD1 LRIG3 SLC41A1 AGR3 ABTB1 APCDD1 EVC PNLDC1 PRSS33 ELF1 P2RX5 MISO1 AKR1A1 SLC60A2 P2RY12 COG7 ZNF598 PPP4R2 RGN PPIL6 H1-8 CAMK2D ANOS1 PQBP1 NATD1 DYNLT2 NFXL1 SULT2B1 SACK1C GGT7 INO80E STARD13

Column: supp_bio.20121594_bio.20121594-tableS1.pdf-3-AGPAT6
Caption: Supplementary Material
Genes (107): WDR20 SLCO4C1 ASNS FBXO25 PEDS1 PHYH SLC16A9 ANKEF1 PIK3R1 LGALS8 BGLAP AQP1 RPGR SFXN2 ZSCAN2 NDRG2 PRX UBL7 UBE2E3 CCDC80 LYSMD3 SFT2D2 STEAP3 MIGA1 OLFML2A RAB15 AQP12A ZNF644 BCO2 UBE2E1 NXPE2 MIA3 DCAF4 SEC24C ATP13A5 CDKL5 SOCS4 C1QTNF1 PRR5 ADNP KRIT1 PPHLN1 DUS4L RNF14 RBM43 ARL4A FOXK1 LAYN ARHGEF25 AUP1 SPRY1 IRF2BP2 NIN SUMF1 OLFML1 RPS6KA5 QSOX2 ARRB2 KRT12 CPEB2 GLRX2 PXDC1 TSGA10 BIRC3 SYNE2 SPATA31E1 XRRA1 MARVELD2 OXR1 SLC9B2 SMTNL2 UBA3 UPP1 TERT PAIP1 BCLAF3 BCL9L DMAP1 PXYLP1 VAPA RNF41 AURKA ADSS1 PCNA UPK3B ZFAND2A RPS19BP1 SMYD1 OTOF GALNT10 CLIP1 GJB7 SFTPB PLEC ZNF605 TGM6 GALNT18 TIAL1 RLIM IQUB EPHA5 CDC42SE2 WASHC1 KRT18 SRPK2 CDC25A GRHL3

Column: supp_bio.20121594_bio.20121594-tableS1.pdf-5-SLC12A2_x
Caption: Supplementary Material
Genes (101): PNKD HIGD1A SSTR2 SCYL1 OTUD4 HENMT1 OAT NPC1 AAMP MYH2 DENND11 TOP2B SENP6 SNX18 LDB3 RBIS CASP8 C1orf116 MID1 ZNF862 MYO5B SRL TBCE NDUFAF8 PON2 GPR143 AMPD1 MIMS1 DDC ZNF697 VSIG4 TTC36 PTEN GPHRA IFT43 DEPDC7 SLC39A7 TMEM213 CRELD1 ARSA ZNF154 ADGRF5 PMM2 PIERCE1 JKAMP CTNND1 TMEM176B LYSET FAM162B ACTA1 URGCP ACTN2 EARS2 MYO3B SCNN1B C7orf57 MTMR14 CSPP1 PKP1 TCP11 NADK2 CAB39L ACLY KIAA1191 LAMA2 NTF3 CYP4B1 PUS7L BET1L BAG6 ASIC2 GLB1 C4orf33 INO80C PFKM CSNK1G3 DNLZ NLRP3 MYH14 TMBIM6 CDC16 ECPAS ALDOB FUOM CREBBP NCOR2 ZNF419 SMAP1 ATG9A IRF5 FUT2 SGCE CLEC2L CUBN POTEE DGLUCY TP53I11 FTO AADAC ACTN3 C16orf89

Column: supp_bio.20121594_bio.20121594-tableS1.pdf-6-ELOVL7
Caption: Supplementary Material
Genes (89): LAMA4 ZNF84 LACC1 PARN TRMT10A SPON2 LNX1 HSD17B4 ZNF717 SRRT ACCS ENTREP1 DGKZ CD59 TCAF2 CTSK TMEM177 TC2N ABHD17A LRRC8D APC SATB1 APOH SARDH NR1H3 MOV10 NR2C1 PSMG4 TET2 WDSUB1 ENOSF1 ELMOD1 FBXO45 KRT5 CSK PPM1M ABCC8 RFESD TPMT ARSB PLCH1 ZNF83 FAM204A IFNGR1 TNNT1 TTC22 YAP1 CBX5 INPP4A ELOVL6 ATP6V0A1 ZNF250 PLCD1 SERPINI1 TNIP3 NAPEPLD TLE3 HMOX2 ZNF385B ENPP2 MVK PTPRM PLCXD2 STYX HMGB2 EZR RNF24 ENTPD4 JMJD7 NAT2 STX16 FHIP1A PLIN2 PSMG3 DHRS7C SLC44A3 UROS WDR26 HLCS LIMA1 SYTL4 DDAH1 CCDC178 CLCN5 MANEAL ACADM ZNF286A PDE4D ELFN1

Column: supp_bio.20121594_bio.20121594-tableS1.pdf-7-KRT5_x
Caption: Supplementary Material
Genes (90): DPF1 MUC15 R3HCC1 TBC1D7 KCTD1 PBX3 CEMIP2 ALOX15B SMIM19 NEU1 ALKBH2 GKAP1 OGDHL OXCT1 ASPA LITAF FERMT2 ALOX12B MYL2 APRT RPH3A KIF9 TCOF1 NSMAF GALNS KRT5 APP ICA1 FIP1L1 NEK6 PLS1 CLP1 LRTOMT ZBTB22 WEE1 PARVG FBXO5 INTS9 DST ARAP1 SPHK1 PTPRK LPXN ZDHHC3 MAT1A CCNL2 NOX4 TOM1 LDLR CCSER1 FAM53C PNCK AK1 FGFR2 UBAC2 COMT P4HA2 FDPS C15orf61 TNPO2 F10 ATL2 SGMS2 POSTN NR1D2 PPP1R12A HBA2 RBBP4 DUSP19 TMEM67 CMKLR1 C1QB GTF2H1 HEXB FBP1 CD164 LRRFIP1 NDRG1 SLC37A2 EIF2AK2 GIT2 LSS AGFG1 PPP1R21 CTPS2 TGFB2 CHID1 TRMT1 NEDD4L UBE2Q2

Column: supp_bio.20121594_bio.20121594-tableS1.pdf-8-MAN2B1
Caption: Supplementary Material
Genes (102): AIFM3 DHX9 ANXA5 ELAVL1 PTGR2 AOAH TADA2A HBG1 CCNA2 VWF ING2 ACADS PARP9 B4GALT1 CDC5L ATP2B1 APCS CREBL2 CRIP1 MOGS CHD4 EMP3 GATM IKBKB SLC27A2 MAPDA HSPB1 NEK3 DLGAP5 ATP6V1E1 EPB41L2 CHGA ZNF674 ACTA2 GTF2B GMDS XIAP CASP6 BPGM IGFBP5 AUH GTF2H2 IGSF1 EPAS1 ATP6V1B2 GSK3B ARF4 SLC11A1 ATP6AP1 CAMK2B PMS1 CLDN7 FAAH DST DOCK1 GSTM1 PLA2G4C EIF4A1 CTSV BCAT2 CAMK2G DHCR7 CTSZ AMD1 HCRTR2 GSTA4 ACAA1 FMO2 CFB ACADL HDAC10 MR1 MEGF6 ATP6V1A ADGRB1 CDK9 SLC25A6 TPI1 GCLC ECH1 ATP1B2 AARS1 FLT3LG TBC1D15 CASQ2 GP2 DAB2 CXCL10 CST6 HPX APOD NCAM1 EMP2 ATP1B3 CNN1 BPI ALCAM SLC25A4 ARF6 ATP12A PCCB CASQ1

Column: supp_bio.20121594_bio.20121594-tableS1.pdf-9-BTC
Caption: Supplementary Material
Genes (96): LAMC1 CKM LECT2 CNN3 ACSL1 CSNK1A1 KDSR MAD2L1 CRYM HTT FCN1 ADH7 EVPL CAPN2 CDH11 DPT ALOX12 DDB1 HSPE1 HSD17B2 DPP4 CKB GPC1 C3 ITPR3 COL4A1 IRF1 COL4A2 CKS1B GNAQ ID1 HARS1 FRK KRT8 ADH4 HNRNPK FBLN1 GAB1 GOT1 COX6B1 CUX1 GADD45A HMGCS1 KPNA2 EPCAM ATP1A1 HLA-DPB1 CDR2 GCG CD69 INSM1 LGALS1 MAL FBN2 CDH2 KLF5 FOXO1 EIF4A2 TNPO1 GNS INHBB CPA3 DES DBT EPS15 NAT1 LMO1 CAT C9 CTPS1 MCM3 KPNA4 ADH5 ADH1B COL6A1 FMR1 LUM CPT1A ADH1C HCK KRT15 COL6A2 LAMB2 LGALS3 DSG2 COX7A1 LMX1B KCNF1 CRYAB EGR1 CDO1 DAO GBP1 ALDH1A1 KRT19 GPX4

Column: supp_bio.20121594_bio.20121594-tableS1.pdf-10-MDM2_x
Caption: Supplementary Material
Genes (86): PPL PCOLCE RPN2 RAF1 PAK1 PCSK2 PPP1R10 SAT1 MUC5B SNTA1 PRPSAP1 PDCD2 PFKFB1 RNF4 PRPSAP2 SNRPC HLTF RGS13 POLR2G MGAT2 MYL4 PEBP1 PABPC1 RPA3 SLC16A1 CYP51A1 RDX RAB2A PVALB MSMB OAZ2 MMP8 SERPINB5 DHFR PI3 PIGF SNCG PRKAR2B MVD PPP2R5C SFTPD PTPRJ MYH3 CCK NGFR PDK2 MGMT PFKL SRSF3 NECTIN2 PRKCZ PTX3 MUC2 PRKCI RGS2 CYP2A13 OCLN MMP10 MSN RYK OSBP ST8SIA1 SLC18A2 CYP2B6 NASP NBN ABCD3 DCK SFRP2 SLC9A2 PSME2 SORT1 CDK17 MEST SELENOW MYH6 CYP2C8 PTPRZ1 RARS1 RNASEH1 CA2 SH3GL2 MGST2 RCN2 MRPL12 SNRNP70

Column: supp_bio.20121594_bio.20121594-tableS1.pdf-12-FCGBP_x
Caption: Supplementary Material
Genes (94): CDC34 TSPAN7 SQSTM1 PPP3CA HIP1R PCK2 NARS1 PTTG1 EIF4EBP2 CDKL1 PSPH ATOX1 C3AR1 AP3D1 CTSS RAB4A NQO1 EPS8 HSPA9 RAB5A LY86 RAB27B HSF2 DVL3 SELENBP1 NR3C2 DFFA PNLIP ILF2 RAB7A CARTPT PIGL STOM SNRPD3 ATP6V0D1 CALR UCHL1 MYO9B MCM2 CETN3 RAB11A FGF12 FASN ACTL6A FHL3 GDA NEB GOLGB1 MED21 CPNE3 PFKFB4 MYOM2 NFKBIE RECQL5 PTTG1IP SYNJ2 TRA2B SERPINF2 EMX1 FDXR PTAFR CCNG2 VNN1 ATP2A1 ERCC8 PTGDS CRY1 YBX1 RAD9A TANK EPHA7 FEN1 PRLR CSRP1 POLR2B MMP2 TOP3A RABGGTB FCGBP CDKN1B MYBPC2 STBD1 F2RL2 FAP BAIAP3 DDIT3 FRG1 AP3B2 CDH1 DVL2 AMPD2 EFNA1 CD101 EPRS1

Column: supp_bio.20121594_bio.20121594-tableS1.pdf-13-ATP6V0D1
Caption: Supplementary Material
Genes (104): SLC20A1 GOLGA5 ATP6V0D1 CHAF1B CCNB2 CIRSR ITGB1BP1 DLX6 HDLBP MALL COPB2 GNG5 BCAT1 ACOT8 PPP4R1 SLC16A7 PLK1 TM9SF2 CAPZB GPR37L1 PRKX PCMT1 SLC33A1 SLC2A9 CSF1R FAM50A OXA1L SHMT2 PAPSS1 GFPT2 CDH18 GPD1 GAK CRLF1 GRK5 MYO6 TECTA PPP1R3C CAPN1 ZBED1 H3-3B LGI1 EPYC NME4 PRPF4 AQP3 XYLB DNASE1L3 SYMPK EIF2AK3 ATP2B1 DNM2 ADIPOQ DHX8 LMO7 PRCP HBZ IGFALS FXR2 ABCA1 SEC22B CPOX COX7A2L BAG4 HBE1 PEX16 MYBPH SCD MYO1E PDE1C ABL1 XBP1 ATP2A3 THOC1 MTOR RANBP9 ACTC1 SLC16A6 ABCG2 TJP2 KCNK6 NKTR PDIA4 UBE4A ITGBL1 ZFP36L1 CALB1 GPT CNOT9 GSTO1 NCKAP1L PGGT1B MED26 PARP3 CCNC FUS PCYT1A SERPINB10 CHAF1A ACTN4 HAGH ATG5 ARHGEF5 NEMF

Column: supp_bio.20121594_bio.20121594-tableS1.pdf-15-PSME1
Caption: Supplementary Material
Genes (97): BTG3 TIMM17A PRPF8 GPM6B RAB40B SLC30A9 IDH3B SCGN SETMAR CALM1 MCTP1 AP4B1 MTHFS LMO4 ELL INMT RBBP9 AGR2 SLU7 IPO7 MTHFD2 SLC38A3 STARD10 CFDP1 FUT9 IVNS1ABP PYCR1 RBP4 UTP14A SRSF5 SULT1C4 NUDT3 UPK3A CSPG5 CAPN9 HBS1L NPRL2 CLDN16 ZNF22 HIVEP2 PLK2 RP2 CGRRF1 CLN5 B3GNT2 ZNF182 IQGAP2 CD226 ANXA2 PMVK GMPR AVIL OLFM1 SLC25A17 GCN1 SMC1A NPC2 PRSS21 SYNCRIP KIF2C CLCA2 TACC3 RABAC1 CYP46A1 RAC1 ZER1 DBF4 ZFYVE27 RRAS DIAPH2 GRAP FMO3 LYVE1 TRIM3 FBLN5 POSTN TMED10 CIB2 RBCK1 CTCF HSPA8 UGT2A1 AFG3L2 CIB1 IFI44L TIMM23 DDX17 UPK1B PDE4DIP DYNLT1 ATE1 ATG7 TRIM27 BRAP EBP MSMO1 ZNF217

Column: supp_bio.20121594_bio.20121594-tableS1.pdf-16-UPK1A
Caption: Supplementary Material
Genes (96): ALG6 ZNF185 MMRN1 UBL3 EHF SIRT1 PXDN EML2 INTS6 CA5B TBK1 PKP3 NUP42 EPB41L3 PGLS ARL5A DMAC2L PRPF6 IFIT5 ESM1 TIMM9 ZXDB PCOLCE2 FBXO3 BACE2 CDK14 NARF SLC35D2 MED15 DUSP12 ACAN RNF112 BLOC1S6 SLC25A24 CAND2 TMF1 ATG4B WWP1 DNAJB9 TESK2 TCHH STK39 CD2AP SPAG6 FBXL3 WDHD1 PDZRN4 TMEM220 TRHDE B3GAT3 SEC61A1 MLYCD SLC14A2 ZNF214 NENF APPL1 RYBP DROSHA DUSP10 ATF5 SLC35A3 POLR1G VPS45 MMD STRAP RNF139 PWP1 MAPRE3 KATNA1 ANKRD11 PYCR2 UHRF1 CD200 PITPNB BLNK TRIM29 HEY1 AP3M1 NID2 COMMD3 GABARAPL2 ZNF180 MKRN1 MYL11 TFPT SSBP2 LAMB4 TLL1 FBXL2 RNASEK SCG3 PREB VIL1 HEMK2 RAB3GAP1 ATXN10

Column: supp_bio.20121594_bio.20121594-tableS1.pdf-17-BAZ2B
Caption: Supplementary Material
Genes (101): SLC43A3 TFCP2L1 GCAT PKP4 DOCK10 CEP170 MTX2 TMEM97 KLHDC2 ZNF318 NLGN1 NAV3 CAPN7 SERP1 CLINT1 UBTF RNF10 FAM162A TMEM63A VENTX CCDC22 PTDSS1 SUPT7L ZNF510 ZNF544 GNPAT FAM120A TAC1 CNPY2 TM9SF4 PDCD4 HELZ STXBP6 ZHX2 SESN1 POLR1H ADNP2 BKGD N4BP2L2 TRIM66 INPP5F CEP152 SACS PITRM1 IFT140 LRRC14 SNX17 BRD4 SLC25A13 BRD1 RAB30 SMPX CPM APEX2 MORC2 ENPP4 DNTTIP2 PIK3R4 FAM20B LSM3 TEKT2 COMMD9 F13A1 CCP110 MAPKAP1 C11orf58 SRPX2 TSPAN13 HIBCH LPIN2 MTSS1 ATP11B ACAD8 USP34 IL17B HERPUD1 GPR160 DHX34 ADAMTS2 OGN FAN1 PPP1R26 SPEN TDRD7 UBXN4 TCAF1 RSPH14 TMT1A NCAPD2 ARHGAP11A CD302 ERCC6 C2CD5 HEBP2 SH3PXD2A RND1 HACD1 GRHL1 TRAM1 DIPK1A MGAT4B

Column: supp_bio.20121594_bio.20121594-tableS1.pdf-19-UMOD
Caption: Supplementary Material
Genes (93): UMOD SBDS NDUFAF1 SETD4 ANKFY1 NMD3 TIMMDC1 A4GNT GMNN KLF2 SAR1B EXOSC1 GOLT1B SIRT6 ANKRD39 CALHM2 DCXR TFB1M DYNC2LI1 COQ4 KCNK9 CPQ TLR7 TDP2 TRAPPC12 ISYNA1 GNG13 CLSTN1 BIRC6 HDGFL3 GINS2 CRBN FKBP11 DERL2 SNX7 PBDC1 RTF2 TPRKB SCCPDH PHF20 NUB1 SARAF RHCG STMN3 NBAS SUFU YTHDF2 ECSIT F11R MECR ERGIC2 MTFP1 CNOT1 DERA GLRX5 GCNT4 ENOSF1 TMX2 CKAP5 CYB5R1 ARPP21 CYP3A4 LAMTOR4 MYOZ2 CERCAM RANGRF MAP3K20 NT5C3A PCYOX1 UBE2D4 TVP23B THAP4 COPG1 DHRS7 CYB5R2 NRN1 EML1 PICALM CYP39A1 COX16 TUBE1 VTA1 KLF3 TNFRSF12A GLTP HP1BP3 LAP3 TRMO FBN1 UPB1 WAC COMMD2 TRIP4

Column: supp_bio.20121594_bio.20121594-tableS1.pdf-21-LMBRD1
Caption: Supplementary Material
Genes (99): OTULINL ITSN2 VPS33B KLHL9 RHBG PDE7B IRGC TERF2IP DSCAML1 GAMT PXMP2 CHST11 ING3 DDX24 S100A4 XPO5 CBX8 PARD3 CPVL RHOF TRPV6 PPP2R2D ST7 CCNL1 CCPG1 ANKMY2 TEX2 FAM20C MINDY1 TMEM63B GFOD1 YIPF1 ELP4 BAIAP2L1 DHTKD1 COG1 KMT2E AGPAT4 AKTIP ABCB9 PIP4P2 CMAS MYOM1 NCLN RGMB DUSP22 NMRAL1 CHPT1 IGLL1 ENTPD7 SNX14 ODF2L SYNJ2BP NAV1 PCDH18 KIF15 PCDHGA10 PAIP2B DNAJA4 EAPP DAZAP1 PRTFDC1 RIPPLY3 ASAP1 ZNF608 LYRM2 PARP6 MIEF1 HDAC8 ZNF26 MBNL3 FEM1C DHX33 EXOC6 OLFML3 TMCO6 SLC38A2 GNMT ALG1 DNAJC10 AGTRAP LRRC47 UBB SGTB WDR45B NAA30 TMEM44 ASH1L TOLLIP DECR2 CCDC93 EAF2 NKIRAS1 STRBP HOXC5 PNPLA2 SLC39A9 MUC4 RAC1

Column: supp_bio.20121594_bio.20121594-tableS1.pdf-22-HACE1_x
Caption: Supplementary Material
Genes (111): SLC4A10 TNFAIP1 GUF1 FANCE SCAF1 KLHL12 EPS8L2 FAM53A AKT1 RELCH SIL1 DHRS4 CA7 GRIK2 MYOZ1 SLC30A1 MTHFSD ST14 EPS15L1 H2AC11 WFDC1 UGT1A9 LRRN1 TMEM181 HERPUD2 CLDN6 LDAH POLD4 SCPEP1 SEMA6D CERK CKMT1B XPNPEP3 IFT80 DUS1L TMSB4X SNX16 PLSCR1 IFIH1 MTARC1 CROT SQOR LHPP GRHL3 NFS1 CWC22 LMBR1 ARHGAP21 ELOVL4 MEAF6 SNTB1 RAB18 SMYD3 PPM1A SH2D4A GPHN MYL7 CCL3L1 POLR2L H2BC11 CFAP97 BCAN RBM26 TNS3 CIAO3 GNGT1 ALOXE3 ENPP5 ACTR6 STAP2 EPB41L4A RDH14 TRAPPC1 XRCC5 ADAM28 PNKD CIP2A ARHGAP23 RNASEL HYKK GINS1 VPS52 OSBPL11 OCIAD2 WDFY1 SRRD CARS1 PELI2 SORCS2 SNX30 FNIP2 RRAGC PDLIM2 ACBD3 TICAM2 USP21 ELOVL5 SLC39A8 TRIM39 ABHD17C GAREM1 GIGYF1 PDP2 GABRB3 IKZF5 RBM25 MIB1 RINT1 PCNX4 MFSD1 SVIL

Column: supp_bio.20121594_bio.20121594-tableS1.pdf-23-RMND5A_x
Caption: Supplementary Material
Genes (114): DSN1 GLDC STEAP4 PTCD2 KRI1 POGLUT2 VPS33A ADIPOR2 PGBD5 UXS1 ASB13 ARV1 GCC1 AGMAT COQ10B E2F8 PLEKHF2 CES3 IFI6 KIAA0319L METTL22 CYB561 PLEKHF1 PRKRIP1 TMEM38A HTR5A NEIL1 NOC4L C1orf35 ZC3H14 GRTP1 TAF1D NUBPL CBLL1 RNASEH2B FBXL15 CCDC92 DNAJC25 C3orf52 TASL PYROXD1 AIDA ALG12 CARD16 RASL11B UPF3B TIPE2 SPATS2 GGCT TRMT2B ZNF649 ZYG11B ZCCHC4 GDPD3 NKAP DHX40 RMI1 RFFL NDUFAF5 ALG9 TMEM53 NHLRC3 NMNAT1 ZBTB10 TM6SF1 TBC1D17 PAAF1 POF1B WDR18 OS9 CASD1 OGFOD2 MUC16 ERMAP PRR5 PYCR3 ASPSCR1 SAP130 MOGAT2 ELOVL1 BRD10 ALDH18A1 STN1 MRPL57 FBXO31 ROGDI MSANTD2 FASTKD3 TXNDC15 IRF2BPL ZNF703 SLC68A1 RBFA CLMN ZNF385D MIS12 MUL1 NAA25 PSME3IP1 AACS LAMB3 MAP7D3 ESCO2 NARS2 MMP28 CDC50B TMEM62 FHOD3 HAUS3 AAMDC WDR76 FBXL18 ERI3 DENND2D

Column: supp_bio.20121594_bio.20121594-tableS1.pdf-24-ELL3
Caption: Supplementary Material
Genes (100): CLPB MIEN1 ARPC5L NOA1 CYP2A7 POLR3H HOPX GLT8D2 MAP1LC3A QRICH2 S100A13 AARSD1 SLC25A33 TRMT1L C1QTNF3 AP1M1 SLC25A28 ACBD6 PCDHGC3 ACSS1 WDR54 PPP1R14C SBF2 ENKD1 KAT8 NT5C1A VWA7 GKAP1 CCNB1 NTPCR SYT16 SETD3 PHF6 HYI ARF1 WHR1 GSS TMX1 CEP192 NIFK UBXN6 TRPT1 SLC49A3 PKIB ASCC2 DTNBP1 ITFG1 TRAF3IP3 ZMIZ2 SLC2A11 USP42 METTL25 C1orf21 PIR GNPTG VOPP1 CCDC77 GCOM1 LBH STARD3NL SGPP1 TMEM79 EMILIN2 RTP3 CCDC3 MEGF11 KBTBD7 PCDHGA5 MAK16 LNPK ATP11A NR3C1 CC2D1B ZFP2 VMP1 MRPS21 SNX25 METTL26 DNAJC5 ACSBG2 C1QTNF2 FAR1 SLC25A21 FERMT3 MROH1 RAB28 PCBD2 TPM1 CRISPLD1 PCGF5 CMSS1 CHCHD5 PUS3 PRSS27 PHAF1 CDADC1 DSEL THOC3 TNXB CRISPLD2

Column: bio-01-10-937.pdf-2-Gene
Genes (31): MYCN FLRT3 RDH10 HSPG2 SALL4 AUTS2 ROR2 WNT5A IGFBP2 SLC35D1 SEMA3E TP63 CCN2 FGFR1 CHD7 JAG2 COL1A2 DUSP6 CHSY1 FHL1 PCSK5 FOXC1 EMX2 ETV4 BMPR2 B3GLCT FBN2 KREMEN1 COL11A1 BMP2 MMP13

Column: bio-01-10-937.pdf-3-Gene
Genes (22): ZFP36L2 EPPK1 HMGA2 COL4A5 GLUL PMP22 TGM1 COL6A5 MYCN MPZ KRT8 UGT8 MBP CLDN19 KERA RELN IGFBP2 HK2 EREG IFIT5 GLDN KRT15
